Paper: PMC10520365
Gene lists read by software from the paper's tables and supplementary files (Rummagene). Names were converted to human gene symbols, whatever the organism studied; row order is not kept.

Column: main.nxml--Gene
Caption: druggable categories, and some of them are clinically actionable especially KMT2 family (Figure 13E, **Table 4**)  List of Mutated Genes Clinically ActionableALKKMT2DKMT2CTCF7L2NOTCH3EP300NCOR1BRAFSOX9MSH3ARID1AKMT2AZFHX3ATMKMT2BNF1PRKD1ARID1BCREBBP
Genes (19): ALK, KMT2D, ATM, ARID1A, ZFHX3, MSH3, CREBBP, SOX9, PRKD1, NOTCH3, KMT2B, NCOR1, BRAF, KMT2A, KMT2C, TCF7L2, NF1, ARID1B, EP300

Column: mmc1.xlsx-Common_variants-gene
Caption: Supplementary Table 1
Genes (5): ZFHX3, BRCA2, KMT2C, NCOR1, TEK
